Paper: PMC6244237
Source: Rummagene, which extracts columns of genes from supplementary tables. Genes are given as human symbols even where the study used another organism, and not in the table's order.

Column: 42003_2018_201_MOESM3_ESM.xlsx-Seedling_Growth_csv-Block; 42003_2018_201_MOESM3_ESM.xlsx-CN_seedling-Block
Caption: followed for each seedling on a quarterly basis until the final census in September 20**1**  Supplementary Data 1
Genes (14): ACKR2, C2, C4A, C5, C6, C7, CD80, CENPX, DIO3, MAB21L3, NDUFA2, SEMA4D, TWF1, UBA7
